Source: Rummagene, which extracts columns of genes from supplementary tables. Genes are given as human symbols even where the study used another organism, and not in the table's order.

Genes (13): ACAA1, ALDOA, CDH1, HSPA4, KNG1, KRT1, NAP1L4, ORM1, PDE5A, RAB27B, SERPINA1, TF, YWHAH
Column: srep27831.nxml--Unnamed_2
Caption: GeneGo diseases ontology using the Biomarker assessment workflow tool. The ASS HCC related biomarkers (**Table 3A**)  Potential biomarkers identified using IPA biomarker filter analysisSymbolPDE5AYWHAHHSPA4ALDOACDH1ACAA1KRT1NAP1L4SERPINA1ORM1KNG1TFRAB27B

Paper: PMC4906522
